Gene lists read by software from the paper's tables and supplementary files (Rummagene). Names were converted to human gene symbols, whatever the organism studied; row order is not kept.

Genes (7): C4A C5 C3 FUT1 C2 C6 C7
Column: Table1.docx-3-Atom
Caption: Click here for additional data file

Paper: PMC9592901
